Paper: PMC12250417
Source: Rummagene, which extracts columns of genes from supplementary tables. Genes are given as human symbols even where the study used another organism, and not in the table's order.

Column: ijms-26-06306.nxml-Table_1-Designated_CD
Genes (5): FCRL1, FCRL2, FCRL3, FCRL4, FCRL5
